Gene lists read by software from the paper's tables and supplementary files (Rummagene). Names were converted to human gene symbols, whatever the organism studied; row order is not kept.

Genes (1294): SMPD3, HCFC1R1, RPUSD4, FGFBP2, CCL5, ATL3, HAGHL, TOR1AIP2, VTI1A, FGF18, RIT2, MRGPRX2, TTLL1, FOSL2, TM4SF19, PHC3, PPP1R2C, ATP6V0B, CCL11, DNAJC30, CD74, NUDT13, KLHL12, SYTL4, EDA2R, S100A7, IAPP, SDHB, DNAAF11, FTO, SNRNP48, FCGR3A, NDUFS7, ARL17A, CRYZL1, DDX49, ING5, LMBR1, DNAJB12, AP5Z1, MOG, ARNT2, VASH2, DNAAF4, SH3BP5L, SIMC1, RPS6KB2, TPM3, CNIH4, CSNK1D, PMAIP1, EGFLAM, SNCAIP, SVOP, PAGE2, DBNDD2, BMP8A, LSM12, XAF1, UCN3, CENPL, SLC48A1, NDUFAF7, GHRH, VAPA, ECI2, FMNL3, TMEM255A, GABPA, TMEM129, MMGT1, MAPKAPK5, IGF1R, NME7, OSBPL1A, VPS29, CDK3, MGAT5B, WDR45, IL24, SRCIN1, JKAMP, GOLM2, BAG2, PRKAG2, VPS28, SH3GLB1, FLT4, IFNA8, GAD1, ERG, KIT, NMNAT3, PLEKHA6, VTA1, PSRC1, B4GALT3, PALS1, PCMT1, COG3, TRIM32, PLK1, GATA1, CYP20A1, KRIT1, DTNA, HLA-DMA, AGGF1, SRPRB, TMEM138, MPHOSPH6, DTWD1, GKN1, CCNL1, SEC16B, TMEM100, DCLK1, PDGFRA, RBX1, LYRM1, PXDC1, SLC25A15, PLCL2, LDAF1, ASB2, RXRA, ASCC2, USP39, NMNAT1, RPL15, FHL3, PSMD4, MBD3, MGAT4B, WEE1, SUDS3, CFP, EGFR, CDKL3, PTPN22, OLFM1, URGCP, RELA, DDX20, TSC22D3, PMEPA1, MAB21L2, STX1B, PDE6H, STXBP1, GLRB, CSTF1, SLC12A9, IFI35, CRYGN, CCDC97, LCA5, VPS33B, IL36G, ARNT, RARS2, BLK, CLTRN, CAMKMT, CSNK1G1, LARP7, PRR15, CDC16, CSDC2, ATAT1, RCBTB1, KCNJ15, ITGB3BP, CCIN, IZUMO1, TBC1D22B, ELMOD1, PPP1R17, WDR31, TMEM177, KLC2, TEAD2, RTN2, TRIP10, ZC3H10, ZNF28, GNG5, MRPL28, TFEC, MAGEH1, SPANXN3, BIN1, LRR1, STK32B, PHLDA1, ADD2, PDCD4, LRRC32, CTDSPL, UBE2N, UEVLD, ADD1, MED30, HYAL1, RAD51C, PPIE, CXCL12, TGOLN2, PABIR3, TBC1D13, IFT88, MCRIP2, POLR2C, ANPEP, PNP, CDK13, AP4B1, DPH7, IFNW1, EIF5, DHX9, PDZD7, NAP1L5, GIMAP8, TRIP6, MRPL1, S100A13, MAPRE1, KIR3DL1, CYP26B1, RNF111, GPR4, FGGY, ATF3, DPYSL5, C4orf33, PDPK1, SELENOP, QTRT1, MRPS31, PIK3C2A, PANK2, APOBEC3H, C9orf78, BMX, MZB1, COTL1, GPKOW, CSN3, SPIRE1, XRCC4, COL9A1, MYLK, AFF4, RRAGD, ARHGDIG, SLC19A3, NXPH2, TSGA10, ATP5IF1, PRAC1, MRAP2, PARD3B, RBM15, PGK1, MISO1, ACP1, MTCP1, TEX47, RSAD1, MAK, STX2, LRRTM4, BCCIP, CIMIP4, FABP7, CA3, MOB3C, PIK3CD, POC1B, ING1, IL38, SH2D2A, DENR, PABPC3, SLC7A10, MRPS18B, RNF112, ANKRD22, RAB18, MEF2D, ZCCHC12, RNF31, PPP2R5E, FCGR1A, CDK5R1, CREB3, TMEM242, CDC37, LMOD1, MAPK8IP2, NDUFB5, SRSF10, PYURF, ZSCAN31, SLC7A1, CHN1, STRAP, DMWD, DDR2, SCARB2, CYB5R1, LMO4, ALOX12, CTNNA3, SNRNP35, AMD1, EPB41L4A, CPED1, CD79A, RBIS, EFCAB14, TMEM97, CHURC1, BCL11A, PIEZO1, KRT20, TXN2, NTS, RSL24D1, ISOC2, SAMD13, PSMB4, NDUFAF5, TBCK, SLC39A3, RTN1, TIAM2, SLC23A2, SH3BGR, MYO3A, CLTA, SLC38A3, SFTPA1, DDX4, SEPTIN12, CLK1, DDX1, KRT15, RTKN2, OLA1, ZNF414, PCP4, CSNK1G2, DRC8, CDK2, CCL21, CANT1, NUDC, SMURF1, LRRC49, TBCB, AKT1, AURKB, CTSC, MATK, USF1, ATG4D, SIK2, ABCA6, NAP1L2, FAS, KIF19, ISG20, PLCD4, PSMG1, BCL2L11, PIM2, RASGRP4, MFAP1, EIF4E2, CYTL1, YPEL1, ALB, LRBA, IFIT5, NDUFB2, TMSB10, TRAF7, APOA4, CNTROB, TBC1D21, NABP1, CLEC18C, APTX, GARIN2, TRPM8, AKAP14, ADRM1, TRMT2B, EPHA4, BLVRB, ROS1, STRADB, ARFIP2, WASF3, ARMH1, ABHD17A, TSNAXIP1, TRMT1, SEPTIN7, CSAG1, CBX3, STK36, HBM, SPMIP4, BORCS5, PNKP, ACYP1, PITPNC1, QPCTL, NARF, SPEM1, GIT2, TALDO1, VDAC3, MRPL21, HGS, TMEFF1, AXL, DCX, DPPA4, NEIL2, IP6K2, PCBP4, ZC3HC1, ZSCAN2, ADAP2, LSMEM2, RBM22, SLC26A1, PHEX, IRF6, UBAC1, CASK, ATP6V1D, RABEP2, COMMD1, PSMB1, AHCY, CIMAP1D, KIR2DL3, YIPF1, FAM168B, TNFSF13, DPF2, FBXO38, FAM107A, UBE3C, BDH1, HNF4A, RHOH, RAB32, TXNDC9, ANXA5, EQTN, BCAS3, MGST3, RND2, FMO5, PUSL1, CYSRT1, USP5, CELA3B, PRRC1, TRIM21, CDKL1, DIO1, PLAC8, RFFL, EIF2B5, SCN5A, MYOG, WDR24, RND1, COPB1, TAGAP, CLDN1, RAD54B, LRRK2, DCXR, ASB4, CALCOCO1, SARNP, SASH3, PSAT1, SPATA7, SNAP23, RAB33A, CRP, PPM1D, BLTP3B, GRK3, TNFSF18, PRKCB, EFTUD2, TMEM204, HUWE1, DCUN1D3, IL27, DHRS7B, MEST, STAU1, NLN, MRPL16, CFAP52, CDC42EP1, EDEM2, PDLIM4, USH1C, ACOT8, MASP2, GPT, TEN1, ABHD11, MAP4K2, EXOC3, RWDD4, TRMT2A, DHDH, ANKRD17, CCNB3, CCER1, WDR27, CCDC186, TRMU, ZNF654, ZNF207, BNIPL, SMCP, JAG1, GAS7, IL32, SLC25A21, DNAJC12, DCDC2, POGLUT1, SLC68A1, GBA1, SLX4, IRF5, PAK4, CYP27A1, BAIAP2, COX8A, PARP6, AMDHD1, MARS2, TAC1, POLR2K, OPTN, PRKAG1, RCSD1, ACTN2, FBXW11, TBXAS1, SCGB1D1, HSD3B2, HSD17B3, CTBP1, PALM, HAND2, MPV17L, MICA, POFUT2, PLD1, PRKCD, PDZK1IP1, SYT16, LAD1, DDX54, MUCL3, METTL26, CLIP4, FSD1, SS18L2, KCNV1, AKT2, POLR1C, PSMA1, LRSAM1, CRX, PLEKHG5, ROPN1L, DRC2, GLYATL1, KAT5, ARF5, TP53I3, SLC35D4, GFUS, EXOSC3, PLA2G4C, SIX2, HOXA7, ITGAV, RASL11B, DDB1, DCAF17, EPHA7, DARS1, TFAP2B, LSMEM1, NSL1, FLT3LG, GRIA4, CCNB2, PSMC1, NRG4, DRICH1, CXCL9, DDX6, MGMT, ACP3, HFE, PFKFB1, SEPTIN5, MAGEA10, PAQR4, PNPLA3, SIRT7, SNRPA, CCNY, SCIN, NR4A1, TARP, ROBO3, TPD52L1, ZRANB1, SIN3A, ZSCAN1, RBM23, ITM2B, HDAC6, EXOSC1, C4BPB, LYZL2, KPNA1, TBC1D20, TMUB1, DDC, RAI2, PPP2R5C, TENT5B, NECAB1, IER2, RAN, NMRK1, NEU4, LGALS3, GBE1, MRPL27, SORD, CCDC106, PRR30, TNFRSF9, ATP5MG, SLC40A1, KCNK5, ARHGAP26, SYNE4, MAPKAPK3, RNF186, DEUP1, CAMK2D, CDKN2D, CRY1, CHORDC1, RIMS4, ENG, PELI1, OAZ3, GRHL2, RMDN2, AGL, CAPSL, PLS3, OR5F1, HS3ST1, GTF2E1, PSMC4, IKBIP, WWC3, FAM13B, SOX5, ATE1, CCNE2, PXMP4, SFT2D1, VGLL4, FA2H, CD8B, AADAT, SLC2A3, SEC24C, PACSIN2, TMEM179B, HTR1E, PCK2, THG1L, ERGIC1, TRIB2, AHSA1, NTRK2, MVD, CCDC88C, CSAG3, CIRSR, EID3, AAAS, TRNAU1AP, CNPPD1, PDE7B, ANKHD1, PPM1L, MEOX2, GNA15, FHIT, NVL, ART4, CHCHD2, PWWP2B, PPARD, TMEM192, NUDT16L1, HK3, LRFN4, CDC37L1, LMO1, ACTRT1, GSTM3, ABCF2, CHMP6, UPF3A, ZNF683, ERF, INO80E, TMEM182, MED23, ICAM3, CKMT1B, COX14, UBE2S, STK31, SLC35A2, TTC1, CCDC74A, JHY, CDIP1, ARHGAP9, FAM177A1, IFNLR1, SLC27A2, TIPIN, BUB3, PTEN, TNFRSF14, TAF5L, CDPF1, ST6GALNAC3, MAP3K4, PDILT, PRSS33, RAC1, KCNE1, RPP30, RNF113A, BTN3A3, PAGE5, SERPINE2, RNF32, MRPL58, SNCB, NDEL1, OPA1, UBQLNL, PPP2R5D, OLFM4, RABGGTB, EFHD2, PALM2AKAP2, PIMREG, PLK3, GINM1, TEKT1, CSN1S1, ZRANB2, DYNLRB2, CERK, HEMK2, VRK2, YME1L1, ZFYVE19, ENTR1, CFAP53, INIP, ECHS1, KIF12, SLC39A1, CBR4, ACAD9, RASL12, PRKCI, TUBGCP3, CAMKK2, IDE, SH3BP2, SPATA24, SERPINA7, NDE1, UBAP1, KCNAB1, SCML1, MTURN, SPRYD7, MT1B, SARS2, EPHA1, KLC3, SLC10A1, S100A3, HPS1, RTL8C, MON1A, MDFI, MRPS25, ZNF808, PDE8A, DNAJC4, TNFSF15, MMP1, CDC42, DYNC2LI1, LGALS8, FAM9C, MTTP, STBD1, UCK1, ABCB7, SIRT3, SPSB2, ANGPT1, TADA2A, PTPN6, CDK7, SNX21, RAB7B, PSME3IP1, LARP6, SYK, GPAT4, NSUN4, PTMS, ZNF232, TSFM, PDPN, LACRT, RGR, NFAT5, ITPA, RAB2B, CDK12, TUBA3E, EXO1, GTF2I, POFUT3, NCOA4, SLC9B2, STK4, POLR2H, AHSG, NIPSNAP1, MAP3K14, FGFR1, RBP7, MAGEA2, MAP3K19, MEF2A, SLAIN1, DTNB, ZSCAN5A, DBF4B, ARID3B, CA2, PTCD2, EPOR, CAMK2N1, AKR1C3, WDFY1, ATP5PD, GLUL, MS4A15, SARAF, CD84, CREB1, APOA1, NDUFA3, EZH2, RELL2, SCO2, RECQL5, PHF20L1, LASP1, CLDN20, STK10, TGIF2LX, TMT1A, JCHAIN, BCL10, ACTR1A, LDB2, EBF1, PNPO, DENND11, HLCS, GSTA1, CD177, PRKCH, KRT33B, SCGB3A1, SLC16A14, CD79B, CDKN2AIP, TOM1L2, PARS2, PEX19, CDC7, EPHB1, CCDC82, SERPINB3, CENATAC, ZC3HAV1L, DECR2, A2M, GSKIP, ATG16L1, DR1, ABCD3, SPINT2, PPIA, PCGF5, TCF7, PIP4K2A, REEP4, MED29, UBE3A, AK1, CLIP3, MRPL34, GIMAP2, MARCHF10, TFF2, CTRB1, RPL41, ATCAY, KCTD10, RPL14, WDR26, TIMM10, TRIM62, GABBR1, KDR, GPATCH3, NMI, THOP1, MRPL43, TRPV4, LVRN, GID8, HSDL2, SNURF, ST3GAL1, MORN3, RGS10, CNTD1, SLC25A16, HIC2, GPR15, PARD6A, DNAJA4, SPSB1, ATP6V0A1, RNF121, TRIM34, ATP5MF, INSR, EGLN3, R3HDM2, MLKL, APOBEC3F, GALC, DYDC1, C1orf115, PIGC, PIGF, CYB561D2, TMEM35A, MLLT3, CAMK1D, ERH, SCGN, CAMK1, DYRK2, BRSK1, AIMP1, JUP, UBE3D, DHRS2, ZFYVE27, DDO, ERCC3, MALL, PTP4A3, SUSD6, UGT1A10, GALNT17, TSSC4, PPP1R8, ZNF19, CFDP1, KCNJ10, CCNF, RBM17, NUMB, RAD51AP1, PRSS2, BEGAIN, TRAPPC6A, MDH1, POLR2J2, HINT3, TCEAL3, ULK4, CCL19, TRIT1, ACAP2, PSMA2, DUSP26, MAP2K3, CAMKV, GFPT1, ABHD10, SERBP1, WASL, TRIM63, TSSK2, MCOLN3, ACCS, SLC37A4, TMEM156, PRPF40A, FAM124A, SAMD12, RARB, SEPTIN11, MED8, LHFPL4, MVB12A, MRPL14, BOLL, TIMMDC1, SUMO4, OSBPL3, HAS3, ADAT1, EIF6, C17orf58, RSKR, ERICH6, ADAT3, IPO5, STK40, M6PR, PFKL, CSF3, KIFC1, PREP, AHCYL1, CDC14A, RRM1, SRRM2, SUSD1, HORMAD2, JAK2, KLHL6, NPM1, EDEM3, TMC4, AK9, ZNF607, CCNG2, FAF2, TCF19, PHLDB1, ARK2N, YAE1, AMDHD2, ALOX15, POMC, TM4SF4, IFT27, TGFBR2, HAUS7, GLO1, ELP3, MKRN2, FGF2, FAM78A, BIRC5, MRPL51, SEPTIN9, TMEM98, PLVAP, FUT2, MSTN, ZBTB44, STAMBP, BDH2, NTAN1, PTCD3, PCK1, NPY1R, LYPD5, LDB1, ELF5, PDIA3, CREM, STXBP4, MECOM, NCBP2, HLA-C, SKA3, CDKN1A, FIP1L1, PSMB8, PIAS4, POU5F2, KPNA5, SCP2, LZTFL1, SDE2, STX18, TERF1, SH3BP5, HSDL1, TSLIG1, CLIC3, PAGR1, LRRFIP1, PODN, PNMA5, HLA-DOB, PTPRO, LMBRD1, EVI5L, IRF3, ZFP2, ESRRG, AMMECR1, SNX4, SLC4A1AP, PPID, CENPU, COX6A2, PAPSS2, CHTOP, CTDSP1, SNX32, HERPUD1, PSG1, ENOPH1, GLRA2, BCKDHA, ZNF280A, HYPK, NLK, PTBP2, B3GNT2, ZNF880, SCN2B, DNAJC5G, MTERF4, MS4A6A, PSMD10, RHEBL1, ZDHHC16, AGAP1, SEC61B, CTNND1, DIABLO, DYNC1H1, TULP3, LMX1B, RASSF4, PIBF1, RAP1GDS1, REM1, MDK, STK39, COASY, SLC1A7, PDCL, C8G, DDI1, MUTYH, CWC15, TRIP11, CLDN16, EDIL3, KCNG4, MED22, MCM6, ZMYND11, CDK14, KLHDC7B, PABIR1, ATP5PF, DNAI1, TCEAL5, CPAP, MAPK9, SUCLG2, ZKSCAN4, MAP3K7CL, PPP2R5A, SSH3, GJB2, CXCL3, GTPBP6, SHTN1, ABCF1, ZNF444, PTHLH, CTTN, CA9, VNN1, SPSB4, CAPN10, SCARA5, OBP2A, FGF7, TOP3B, ZIC4, SEC23IP, PICALM, CRYZ, DUSP7, CAMK2B, FLT3, UBXN7, ASPA, TBPL1, SPATA4, LIPT1, MTG1, FSAF1, RASGEF1B, PGR, GDI2, NF2, MB21D2, ACAD10, ELAVL3, CRIP2, GMNN, NOB1, MIGA2, SMOC2, MRPS16, SOD2, PRRC2B, PPT2, CDC40, CFAP251, PGRMC1, KCTD17, DHX58, SHISA7, ZUP1, PLIN3, PRUNE2, ALKBH3, PDGFB, SUV39H2
Column: Table_1.XLSX-sTable10-Unnamed_6
Caption: 30 MS samples. The demographic features of patients and healthy individuals are summarized in **Supplementary Table 1**  Click here for additional data file

Genes (116): CYP2B6, JADE2, CYP2R1, EDC3, EIF1AX, SDCCAG8, C16orf78, SPATA1, IL1RN, C1orf162, FGF12, LPIN1, CCDC70, HCFC2, FYRD1, YKT6, LIPH, IP6K2, PCBD2, MAPK14, CIMAP1A, THOP1, JAGN1, REM1, ZNF740, CRHR1, STIMATE, ZNF254, TRAM1, CASP7, CLCNKA, TUT4, HMOX1, PHTF2, SRPK2, PHF8, ARL6, HRH1, CCT6B, YME1L1, RALGPS2, COLEC12, SLC5A2, WDFY4, MTMR2, DNAJB8, ZNF471, ITGB1, AHDC1, TTC16, DDX19B, PRCP, SPRY2, TPM1, IFT81, EXOSC8, SLC25A26, SMYD3, TAFA5, PPP1R8, GLUL, SPATA19, RIC8A, GSTM3, RFX3, CAPN7, COPS5, AKR1A1, ADAT2, STAC3, DENND1C, HMGCR, CDCA7, SOCS2, TRMT1L, ACRV1, GUCA1A, KCNAB2, DCAF5, MAL, TRH, FNBP1, TBCD, NCAPH2, NSL1, ZAP70, ECH1, FAM120B, NAALADL2, PRMT9, UAP1, ANKS6, FBLN5, UBE2S, SVOP, FRMD3, SP140, SEC31A, NME7, LDAH, DDX20, RECK, VRK3, CLN6, GAGE1, MBP, PLPP5, FRMD5, ABHD17A, RABL6, ENOX2, PANK1, LRRC42, PAH, MPP2, NPM2
Column: Table_1.XLSX-sTable10-Unnamed_11
Caption: 30 MS samples. The demographic features of patients and healthy individuals are summarized in **Supplementary Table 1**  Click here for additional data file

Genes (61): SPATA19, ICAM4, SDCCAG8, HMOX1, PRMT9, SP140, C16orf78, TRMT1L, FAM120B, UAP1, CIMAP1A, SMYD3, STIMATE, SPRY2, COPS5, HMGCR, ZNF254, ADAT2, ZNF471, SUGCT, KASH5, HRH1, LPIN1, ZAP70, NAALADL2, PLPP5, MAPK14, AHDC1, EDC3, CASP7, IFT81, NSL1, TRH, EIF1AX, VRK3, FYRD1, COLEC12, PSAT1, FGF12, AKR1A1, TPM1, TBCD, GLUL, GAGE1, TAFA5, DNAJB8, CLN6, FNBP1, GSTM3, KCNIP4, CYP2R1, SRPK2, SEC31A, THOP1, PAH, RFX3, FRMD3, RIC8A, HOXA1, DDX20, FBLN5
Column: Table_1.XLSX-sTable10-Unnamed_16
Caption: 30 MS samples. The demographic features of patients and healthy individuals are summarized in **Supplementary Table 1**  Click here for additional data file

Genes (921): IFNG, VAMP4, LSMEM1, STK10, NIM1K, ITGA6, PARD6B, NUDT9, CRBN, RP9, BAZ2B, NID1, PARG, TMEM156, ADCK1, AGTRAP, SRPK1, TIAM2, PDGFRB, NUMB, SYK, SERPINI2, ARID3A, TGM1, FCER1A, RPL23A, ANGPT1, ITGB1BP1, WASHC3, RAP1B, NOLC1, CHCHD7, STAC3, CA3, SLC35B1, SLAMF1, RCSD1, ARHGAP9, MORN2, TEDC1, SUMF2, PTGIR, DYDC1, MTMR14, RPS18, NCR1, TPD52L3, CD79B, TIMM23, GGCT, RSU1, TUBB4B, LRRC39, EXD2, S100B, GDPD3, CDK12, SPATA17, KCTD4, REEP6, HLCS, SOD2, CLK1, NFU1, REM1, NUAK2, LPCAT2, CIMIP4, SLC33A2, CYP20A1, GBA1, SLC25A27, LAS1L, IGF2, ASB2, RAB29, SLC3A1, SLC12A9, ACLY, IFNGR2, LIMK1, SDR42E1, PHLDA1, IL3, SLC22A23, RITA1, DCTN3, DCTD, IL2, LRRC4C, RPS6KB2, CCL22, ITIH1, LRRC32, EPHB1, KYAT1, TMEM183A, SENP6, SFN, MTCH1, CFAP52, ATP5PO, HEMK2, PODNL1, SCYL1, DHX8, MEOX1, PPIA, SRSF10, CLP1, SNRPB2, RUNDC3A, MECR, SERPINB3, NFE2, CALM3, FNDC5, ANP32E, LIMS1, RPS27L, PTPN6, MSLN, MOB4, AKR1C3, ZBED8L, PROZ, PDIA3, MCFD2, DPYSL2, PRSS23, NDUFB6, DOCK8, CLDN7, DCTN2, RNF128, PI4KB, NQO2, BBS9, KRT81, MAP4K3, CREB3, GLRX5, GSDMD, C6orf89, LUC7L2, YIPF1, TBCB, DPP3, AIF1, FAM76B, UBE2L6, FAM50A, RIMS3, CSN3, MMP1, SERPINA7, RAD51, MKS1, MTMR12, TRIM11, HRG, FES, ASPN, STATH, QTRT1, SDF4, TRIM65, TMCO4, MED22, TM2D2, G6PD, RHCG, MRPL12, GTF3C2, SVOP, SEC13, R3HDM2, RBPMS, LRP10, ASF1B, GFOD1, SLC2A13, SULT4A1, ACADS, ZFAND1, ADH1B, NUP50, CD2BP2, PAFAH1B3, ESM1, BCL7C, FOXI1, NME5, NARF, GCLM, ARNT, ACVR2A, KLK9, NDRG4, CSF3, FAM47B, NMUR1, CYP8B1, FKBPL, AAMDC, PVALB, TNIP1, MTAP, HPCAL1, SLC48A1, SEPTIN6, RTP4, RAB39A, CLDN16, CCDC126, CT45A5, PSTPIP1, RPE, UBE2S, CBR4, NAMPT, CCDC88C, CRYBA4, CCT8L2, AHI1, HOMER1, NMI, STX5, NARS2, GSK3A, TPSD1, PDSS2, IL1RN, INKA1, RAC1, RABEP2, ZIC4, ITGB3BP, EXOSC8, RAB10, MCM2, BUB3, STARD3, SLC5A12, NDUFA10, MAP3K20, LOXL3, CRYBB2, CERCAM, NXN, MAL, GRK4, ABCE1, CRABP2, CENPQ, GREM1, ZMYND12, PRKAB1, NAPA, RALYL, KCNJ2, SSBP2, FABP3, FABP6, SPZ1, SCAMP4, ATP6V1F, PGM2, CCL17, WEE1, MPHOSPH8, SLC35B4, RTBDN, FRS3, MKNK1, SRPRB, SMYD2, GNPTG, PTTG2, PPP2R1B, POMK, ANXA7, CLDND1, CXCR4, AP1AR, DFFA, SNX14, EIF4G3, CDC42EP2, SIRT5, PPP1CA, UBXN7, LIMA1, PSMD5, PPP1R14A, EMP3, USP6NL, KLHL17, GSTM3, TPP1, HPCAL4, CDK16, EPO, FRMD4A, TRIB2, TUBG1, RCC1, CAPZA3, SLC41A3, RSRP1, PPHLN1, LARP4, PRMT7, CTRB1, TCAF1, TSPAN31, TP53TG3, CSNK1A1, TPM3, TIMM22, TMCC2, AHCYL1, F8, NDUFB11, CYP4Z1, TDO2, MMAB, GTSF1, RNF115, TUBGCP3, RUSC1, CFL2, HDAC4, TAF11, NECAB1, CYP26B1, ANXA2R, CTC1, INPP1, CARF, GASK1B, SGK2, DNAJC28, SLC40A1, TEX29, IPO9, CATSPER1, NOSTRIN, SEPHS2, ECM1, MCM10, PAAF1, NRF1, SERPINB2, IQCF1, CHST4, KLHDC9, PANK1, EFNA1, GSTA1, AP1S1, IL36G, UXS1, CD302, FGFR1OP2, DPPA4, DAZ4, RBIS, PAK6, CCDC51, CSNK2A1, BID, FANCL, AKT1, CD74, ZNF398, DIRAS2, TRAF7, FNTB, PTGS2, ST6GALNAC3, FGF18, MEAK7, DPYSL4, FOS, MAN1A2, LYZL1, KYAT3, VPS4B, PIGK, BMP2K, ISG15, HAVCR2, IFT81, PPP1R21, FMNL3, TOR3A, GPR4, ITM2A, JRK, MED17, FAF1, TMEM204, GEMIN2, S100A14, CDC45, TRIM23, NINJ1, FGFR2, TMPO, DTYMK, MPP3, PYCR2, PSRC1, WDSUB1, NDEL1, RPL30, SURF4, WTAP, TBX22, RPS17, CERK, SNCAIP, CPB1, METTL16, FPR1, MAEL, MAPKAPK3, ACRV1, LIPH, FKBP5, DZIP1L, FAM167A, IAPP, SUGCT, RABL6, MAP4, KCNA6, MAP3K3, PTPRA, ERCC3, TMED2, GPATCH2, HDAC9, CLK4, CTBP2, SAMHD1, TRPM3, HLA-C, GK3, CAPRIN1, SIRT6, MS4A8, TAFA3, DHX16, JDP2, PDE4DIP, ROS1, IGSF6, IL23A, PNPLA4, SCML4, AGPAT3, GOSR2, LRRC71, AP2A2, LCMT1, ANTXR1, CLDN15, KLRD1, IRF6, IDH3A, CHEK1, DEGS1, EIF2B2, BEST1, EIF3E, BTNL9, RDH10, PSMB1, OTUB2, TIGD1, PDE6H, HOXB7, ADIRF, GINM1, NUDT13, SOCS2, FST, VMA21, CD9, ANKHD1, RNGTT, DIAPH1, RAB1B, VEGFA, ARFGAP1, ERVFRD-1, GCAT, SDC4, NEK10, OSBPL9, INO80E, TFE3, TWF1, CDCA8, UXT, CLDN1, KLHL13, SLC46A3, NECTIN4, CACHD1, SCN1B, MRPS34, FKBP1B, TMEM106C, SLC16A1, YWHAB, SDHAF2, CDKAL1, FOSL2, SUSD2, ERBB4, TARDBP, COPE, TUBB1, SLC10A1, ADHFE1, CDK18, XG, RAP1GAP, IRGC, PRDX2, CSF2RA, COL23A1, SSPN, SERPINA10, RALGPS2, TCEAL5, NDUFV2, LRRC8D, USE1, SEL1L3, NUDT2, GLTP, STXBP5, ATG4D, DNMT3A, IGLL1, PNMA8A, CEP97, SGTA, ZXDC, DEFA5, MVB12B, AK1, NR0B2, SLITRK1, MX1, PCK2, LRRC14, PDE6D, SETD3, FLT3, SFXN3, LZTFL1, RNF185, ROPN1L, DCAF17, SMARCD1, STAU1, TK1, MRPL19, MAPK12, ATP5F1A, MFAP1, PCMTD1, RAB24, PPP2R5C, VTI1A, SCN4B, SUCLG2, DPYSL3, FLII, ACOT8, CYB5R1, GUCY1B1, OLA1, SEC31B, TFPI, CAB39L, UBE2E3, AXL, TMEM31, PHF23, TBCEL, TRIM69, ATL2, NAXE, CETN3, B3GNT2, NELFE, CIAO1, BLOC1S1, ITLN1, TXNL4B, DDX1, PEPD, RAD51D, NMD3, PNCK, HAGHL, ITM2C, IL19, ADH7, ACTR3B, RPS25, NUDT16L1, UBE2B, CPSF2, MBOAT1, DUSP3, CDK5, CLIC4, ECI2, DMKN, SNAP91, DAW1, SLC50A1, ENG, PCMT1, ACVR1B, DDX21, NAP1L3, RBP2, PRAC1, RPL39L, SSMEM1, FBXO22, KCNMB3, NDUFS2, MMP13, ACVR2B, PSD3, ZNF688, MARCHF10, CARD9, ATL3, GNLY, CSTB, SPPL3, PCYT1B, HSD17B3, MYL6, GFPT1, KIF16B, CCDC91, ANPEP, ETFB, C9orf78, TM4SF1, BRINP1, CXCL3, CCNL1, MEAF6, GTPBP8, ANAPC11, PCBP2, SNF8, SVBP, ACYP2, CDK5RAP3, SAA4, PCDHGA11, TRIT1, IMPDH2, DYRK4, PLEKHA1, ADAMTSL1, SPHK1, ABLIM1, ZNF501, MSRA, MIF4GD, FSCN3, TMCC1, AADACL2, CREB3L4, WNT2B, CYP26A1, PARVG, STON1, RGS18, BTK, CT47A11, PTCD2, PMEPA1, GIPC1, CERS4, GDPD5, RASSF8, IL38, MAP2K6, TEX2, SSBP3, PKN1, MRPL42, ETV4, SLC37A4, KIAA0930, NDE1, STARD10, PCLO, AK2, MLKL, MGST3, KEL, LILRB1, PRKRIP1, CD96, ARL6, GTF3C3, ABCA8, TOM1L2, UCP3, MCM7, MAPK9, RAB34, SCGB2A1, CFAP46, CDK20, EPHB3, UAP1, RAET1G, STK17B, STK40, AQP1, DNAJA4, FCGR3A, CDCA4, ERBIN, TNFRSF19, PCED1B, CPEB1, POLR2I, ZSCAN2, C9orf43, BCCIP, ECSIT, ZFYVE27, RALGPS1, TPT1, RHBDD1, ABHD5, GLRX2, PCYT2, INTS4, PHYKPL, TCEAL3, SPAG11B, ECE2, TRIM17, RBFA, RSBN1L, NOAZFP, ANXA10, FDX2, MCM5, DIO1, SARS2, PHYHD1, HMCES, CYP4F11, SCYL2, GPR108, FAM3A, VWF, CARNMT1, PCCB, ANXA5, WWOX, OSGEPL1, KPNA1, APPL1, ATP5F1E, ACTL7A, GPBP1L1, GH1, NR1H4, MPZL1, RBMS2, EIF4H, APOC2, MAP3K14, TUT4, RAB7A, UBQLNL, GLYR1, EPDR1, ZCCHC12, CLDN5, CDC42BPA, PSMC4, MRM1, TMEM165, CLEC10A, FRK, TMEM92, STX19, KIFC1, VRK2, RGS10, PPP1R16A, ZNF280B, CAMK1D, FHL1, UMPS, CCDC134, LPAR2, RRAGA, PRKCH, SERPINB6, WDR45B, LMNA, HLA-DQB1, HSPB9, CRK, SH3BGRL3, EMCN, ALOX15B, LYZL6, FBXO40, SEPHS1, VPREB1, MSH5, PNKP, SNRPC, MAP3K7CL, CUL1, CCAR2, LHFPL4, GALM, PEX10, BCKDHA, BRF1, TMC6, MIOS, TMEM270, SYNE3, PPP6R2, DTD2, MFSD12, OR9G1, IL20RB, METTL2B, MTMR9, IFI16, PLXDC1, RRAGC, FAM194C, CSNK1G2, AFAP1L1, SYT9, TNXB, PLIN3, GTF2B, CHMP2B, DDX11, CCT7, NIPA1, ARPC5, TCP11, CAMK2D, KDSR, RPS6KA4, DDX19B, USO1, MPG, RPL38, MARCHF8, RAP1GDS1, GOLM2, DPH6, TBC1D7, SLC27A2, ZNF215, TMEM71, TNIK, LAP3, SLC36A4, NDRG2, LIPG, NUP37, PTCD3, NTM, LOC102724428, KIAA1586, MOB3A, RDH12, TMEM59, CREM, MOB3C, BPIFB1, UPP1, RRAGD, KLF12, UCHL1, DFFB, IFNA5, KPNA2, MYOZ1, XKR3, TSSK1B, PTGR3, DDR2, LSMEM2, GAL, PDE1A, CTAGE6, GFRA1, TBC1D26
Column: Table_1.XLSX-sTable10-Unnamed_21
Caption: 30 MS samples. The demographic features of patients and healthy individuals are summarized in **Supplementary Table 1**  Click here for additional data file

Genes (109): MRPL10, MRPL19, RPSA, RPL18, MRPS23, RPL31, MRPL21, MRPL51, RPL12, MRPS14, MRPS35, RSL24D1, RPS12, RPS20, RPS25, RPLP2, MRPS17, RPS27L, MRPL20, RPS6KA2, MRPL1, RPS21, MRPL27, RPS6KC1, RPS6KA5, MRPL35, RPS19, RPL38, RPS10, RPS2, MRPS2, MRPL28, MRPL16, RPS11, RRP15, RBFA, MRPL30, MRPS30, MRPS18A, MRPS33, RPS6KA4, RIMKLA, MRPS24, MRPL42, RPS26, RPS15, RPS17, RPL6, RPS6KA6, RPL11, MRPL44, MRPL48, RPL39L, RPS6KA1, RSL1D1, MRPL34, MRPL54, RPS9, MRPL14, MRPL11, RPL36, RPL34, RPS28, RPL35, MRPS18B, RPS18, MRPL49, RPL22, RPL23, RPL15, RPL37, RPL3L, MRPL12, RPL23A, RPS14, MRPS34, RPS6KB1, MRPL53, RPL26, MRPL55, MRPS12, MRPS27, MRPS11, MRPS16, RPS27A, MRPL3, MRPS28, MRPS31, MRPL24, RPS6, RPF2, RPL30, RPS6KB2, MRPL47, MRPL40, RPS6KA3, MRPL43, MRPL37, RPL37A, MRPL58, RPL41, RPS16, RPL14, RPL36A, MRPS7, MRPS25, MRPL50, RPL29, RPL26L1
Column: Table_1.XLSX-sTable11-Unnamed_1
Caption: 30 MS samples. The demographic features of patients and healthy individuals are summarized in **Supplementary Table 1**  Click here for additional data file

Genes (108): RPS6KA1, RPL18, MRPS28, RPL41, MRPS14, MRPL49, RPL26L1, MRPL21, MRPL35, MRPL48, MRPS7, MRPL55, RPL38, MRPS24, RPL12, MRPS30, MRPL28, MRPL11, RPS2, MRPL27, RPS26, RPL30, RPS12, RPL36A, RPS6KA2, MRPS12, MRPS18B, MRPL1, RPS20, RBFA, RPL23, RPL26, RPL15, RPS14, RPL3L, RSL24D1, RPS11, MRPS2, RPS6KB1, RPL39L, RPS6KB2, RPSA, MRPS21, RPS6KA3, RPL23A, RPL22, RIMKLA, RPS27L, MRPL44, MRPS27, RPL35, RPS19, MRPL37, MRPL40, MRPL30, RSL1D1, MRPS35, RPS10, MRPS31, MRPL47, MRPL58, MRPS33, MRPL51, MRPS34, RPS15, RPL34, MRPS23, MRPL10, MRPS25, RPS25, RPS21, MRPL43, RPS6KA4, RPS17, MRPL54, MRPL42, RPS27A, MRPL24, MRPL50, RPS9, RPS28, MRPL14, RPS6, RPL29, MRPL34, MRPS16, RPS6KC1, RPLP2, RRP15, MRPL20, RPF2, MRPL53, MRPS17, RPL14, MRPL19, MRPL16, RPS6KA6, RPL31, RPL6, RPS6KA5, RPS18, RPS16, MRPL12, MRPS11, RPL37, RPL11, MRPS18A, RPL37A
Column: Table_1.XLSX-sTable11-Unnamed_6
Caption: 30 MS samples. The demographic features of patients and healthy individuals are summarized in **Supplementary Table 1**  Click here for additional data file

Genes (77): RPS6KB2, RSL24D1, RPF2, MRPS2, RPS6KC1, MRPL55, MRPS16, RPS6KA3, MRPS27, MRPS28, RPL26, MRPL20, MRPL3, RPS27A, MRPL43, RPL30, MRPL16, RPS6KA5, MRPL42, RSL1D1, MRPS11, RPLP2, MRPL24, RPL22, MRPL1, RPS6KA6, RBFA, MRPS25, RPS11, MRPL53, MRPL37, RPL26L1, RRP15, MRPS23, RPS19, RPL34, RPL41, RPL12, MRPS30, MRPL11, RPS2, MRPL54, RPSA, RPS9, MRPL21, RPL38, MRPL50, MRPL44, MRPS18B, MRPL10, MRPS33, MRPL48, RPL29, MRPL27, MRPL30, MRPL28, MRPS34, RIMKLA, MRPS17, MRPS31, MRPS18A, RPS12, RPS26, RPS6KB1, RPL11, RPS18, MRPS35, MRPL35, MRPL40, RPS6KA2, MRPS21, MRPL12, RPS10, MRPS14, RPL6, RPS28, RPS21
Column: Table_1.XLSX-sTable11-Unnamed_11
Caption: 30 MS samples. The demographic features of patients and healthy individuals are summarized in **Supplementary Table 1**  Click here for additional data file

Genes (66): MRPL44, MRPL12, RPS6KB1, MRPL50, RIMKLA, RRP15, MRPL51, MRPL48, MRPS7, RPS19, RPS6KA1, RBFA, RPS6KA4, MRPS31, MRPL24, RSL1D1, RPL37A, RPL22, RPL26L1, RPL41, RPS2, MRPS30, MRPS17, RPS27L, MRPS33, MRPL16, RPL6, MRPL19, RPS6KA6, MRPS28, RPL29, MRPL30, RPS6, MRPS18A, MRPS18B, RPS6KB2, MRPL42, RPS18, RPS25, RPL11, RPS6KA5, MRPL28, RPS27A, MRPL21, RPSA, MRPS27, RPS6KA3, RPS6KA2, MRPL14, MRPL43, MRPL54, MRPL3, RSL24D1, RPL26, MRPL10, MRPS24, MRPS16, RPS11, RPL14, RPS9, MRPS23, RPL35, RPL34, RPL23A, MRPS34, RPL38
Column: Table_1.XLSX-sTable11-Unnamed_16
Caption: 30 MS samples. The demographic features of patients and healthy individuals are summarized in **Supplementary Table 1**  Click here for additional data file

Genes (101): MRPS23, RPS17, MRPS2, MRPS24, MRPL48, RPS19, MRPL43, MRPL47, RPS12, MRPS27, MRPL42, MRPS12, RPL11, MRPL14, RRP15, RSL1D1, MRPS21, RBFA, MRPL50, RPL35, RPL18, MRPL37, RPL3L, MRPL40, MRPS33, MRPL54, MRPL58, RPS14, RPL14, MRPS25, RPS16, RPL39L, RPS6, MRPS14, RPS27L, MRPL16, MRPL20, RPS6KC1, RIMKLA, MRPL35, MRPL3, MRPL11, RPL12, MRPL44, MRPL10, RPS15, RPS9, RPL6, RPL26, RPL23A, RPL30, RPL37, MRPS18B, RPS25, MRPS7, MRPL51, MRPS11, MRPL21, RSL24D1, RPS6KB1, MRPS34, RPLP2, MRPS35, MRPS16, MRPS31, RPL37A, RPS21, MRPL34, MRPL49, RPS27A, RPL29, MRPL30, MRPL28, MRPL12, RPS6KA3, RPS6KA2, RPSA, RPS28, RPL38, RPL26L1, RPL41, RPS18, MRPL24, RPS6KA5, RPS6KA4, MRPL53, MRPL19, RPS6KA1, RPL23, RPL34, MRPL27, RPS6KB2, MRPS17, MRPS30, MRPS28, RPS6KA6, RPS10, RPF2, MRPL1, MRPL55, RPS11
Column: Table_1.XLSX-sTable11-Unnamed_21
Caption: 30 MS samples. The demographic features of patients and healthy individuals are summarized in **Supplementary Table 1**  Click here for additional data file

Paper: PMC8192960 (part 2 of 2)
